Paper: PMC6105712 (part 2 of 7)
Gene lists read by software from the paper's tables and supplementary files (Rummagene). Names were converted to human gene symbols, whatever the organism studied; row order is not kept.

Column: 41598_2018_31102_MOESM3_ESM.xlsx-Venn_Diagram_spe_common_genes-Unnamed_15
Caption: Table S2
Genes (401): MYH7, CYLD, LMOD2, VTA1, HIPK3, PSMA3, MCTS2, CLMP, THBS2, EXOC2, HK2, USP14, HJV, CTSC, NFX1, WSB2, VCAM1, PYROXD1, CFL2, EHBP1L1, DUSP3, SRSF10, AGK, LZTS1, ACTN2, ZNF827, SULF1, CTNNAL1, EP300, EAF2, MID1IP1, CCDC169-SOHLH2, MTM1, MAP3K20, SACK1D, CAMK2B, AKAP6, KCNQ4, AHNAK2, NR4A1, CKAP4, RPL22L1, BRD10, UBE2W, ATP7A, CLDN12, RRP1B, NOP14, C6orf120, YES1, FCER1G, MAPDA, PTPRD, TCAP, NOP9, CDK1, ZDHHC12, METTL23, MSH5, DCP2, CEACAM19, CENPV, TMEM11, HOOK3, FBN1, SLC35C1, EIF4EBP2, TOR1AIP2, GPKOW, RHOB, PI4K2A, ARL4D, AHR, SMYD1, ACTR3, MYH6, HRC, RPN2, NUFIP2, PCK2, MYOM3, IL6ST, METTL8, E2F8, RARB, WDR45B, TAMALIN, TRIM72, FZD6, BRMS1L, IFFO1, NDUFS4, TICRR, PPID, LDHA, UCP2, APOBEC2, OMA1, SLC30A9, CLINT1, MYH8, RMND5A, EEF1A2, GJD4, CFAP97, CEP20, HASPIN, EDNRA, CERS6, PLN, IGSF23, PDE2A, ADPRM, ARHGAP11A, DYNLL2, MYLIP, SCML1, EIF4G3, COASY, CCNK, INHBA, C21orf91, CIT, LTF, LRRC58, H3C13, ZNF592, PURB, OR12D2, SLBP, AIMP1, TIMM50, CKM, LRRC73, MDFIC, APOL4, MSANTD4, NLN, SUCO, CSTF3, ARID5A, THEMIS2, C11orf58, CHST3, CTNNA3, ZBTB10, KIF2A, FMNL1, SLC16A2, PGAM2, SVIL, PIAS2, SPRY2, GGA2, ALYREF, TXLNB, AMZ2, SCN4A, ICE2, PRKAG3, ZFAND3, KIF2C, DNAJC8, EIF5A2, CD46, ZNF397, BASP1, NREP, PDLIM3, ZNF532, GOLPH3, PM20D2, KNSTRN, H1-0, DUSP7, YRDC, UBALD2, KCTD12, TCEAL7, ABCC9, TRAF5, AIF1L, FAM227B, MEF2C, ARB2A, STYX, UTP11, EYA3, TMEM69, SPAG5, CKS2, PLCL1, TK1, VCAN, FBXO27, EN2, RBBP5, IFT70A, MIDN, ZNF639, ATP8B2, TPM3, UNC5B, NPTX2, NID1, RB1, DMWD, CCND2, MYOZ2, BORCS5, IVNS1ABP, KCNH1, HMBOX1, ABI3BP, CACNB1, SMIM15, DGKI, APOOL, DUSP19, ARHGAP31, PALMD, ASXL2, TMEM38A, HTRA1, PPP1R1A, RAP2A, IQCB1, OR2S2, PLAU, OTUD4, KDM7A, ZDBF2, POMK, LAMA2, SCN5A, CHRNG, ESYT1, FKBP4, TEX2, PPTC7, TRO, SNAPC1, PDIA4, COLEC12, CLCN4, HMGN3, MED13L, THSD1, BTBD6, SYT6, MEF2A, FAM20C, TP53INP1, ATXN7L3B, SEC63, OGA, LRRC39, GPR107, ADAMTS5, MOSPD1, TWF1, KDM1B, TSR1, IRAK1, RAP1B, CNPY1, TUSC2, TNFAIP6, CAPN3, DPY19L3, ZNRF3, CARNMT1, TUBA1A, SREBF2, CASZ1, UBE2D4, NAPG, H3-3A, TAB3, PAICS, TPP1, ADIPOR1, YARS1, BCLAF1, UHRF1, GPSM2, SHD, MTX3, DCLK1, MIX23, CRLF1, HMBS, FZD3, LCOR, SLC44A3, JPT1, CAPN6, GUCD1, KATNB1, ATP11C, HENMT1, ANKRD50, MOB1B, TBX15, CENPP, SLC35F5, ZNF280B, CDK12, PPP1R12B, TAF9B, SAMTOR, RGS2, ETV5, SLC38A1, RTN4IP1, FEM1A, BRF1, CAMSAP2, IPMK, PBDC1, LMOD3, NEGR1, GNG5B, CCBE1, SLC6A13, DNAJC10, POSTN, RPS16, MYH7B, IKZF5, TAF5L, LFNG, CMTM6, SH2B3, FPGS, FER1L6, HS2ST1, PHF10, HSPB6, ADAMTSL1, SRL, ZNF507, FILIP1, C2CD3, SERPINE1, USP38, PKP1, NEB, SLC6A6, TMEM185A, COA4, GNAI2, METTL1, ZNF451, MPI, HSPB8, MEF2D, FTCDNL1, DESI2, ALDH1L2, IQCK, FAM13C, ZNF438, MAPRE1, PIGZ, FRMD4B, GNA13, KLHL31, CACNA1S, RLIM, GPRC5B, ENAH, PRC1, ODC1, WARS1, ST8SIA2, KCNB1, TAF12, UTP15, PLTP, RPS27A, WNT5A, COQ10B, NEK6, RFLNB, ENOPH1, SLCO3A1, SH3PXD2B, CARNS1, ATP2A2, AFAP1L1, POLN, SHCBP1, TRIM38, SAP30, OGT, DMD, GRSF1, POLR2C, ENOX2, PAN2

Column: 41598_2018_31102_MOESM3_ESM.xlsx-Venn_Diagram_spe_common_genes-Unnamed_16
Caption: Table S2
Genes (508): VCAN, PBK, ATOSA, SVIL, CCDC110, CENPW, MAPDA, KLF2, SEC63, IL6ST, NREP, MPC1, CHRD, GRIA3, TSR1, ZNF451, SLBP, CARNS1, PPDPF, PLEKHO1, GJD2, CORO7-PAM16, ADCY2, ZNRF3, FKBP4, CLMP, ENAH, FAM120AOS, AFAP1L1, IFFO1, DACT1, LRRC39, OGT, FZD6, TAMALIN, FAM13C, SPRY2, MED13L, NEMP1, KANSL1L, MYLIP, GNAI2, IQCB1, FZD3, CDC20, FUOM, DNAJB5, TRO, CFL2, LMOD2, RAPH1, NEXN, H3C11, ICOSLG, PM20D2, MXRA5, POLR2C, GSTT2B, PPARGC1A, ABCC9, RPS16, PRKRA, LRRC58, AIF1L, APOBEC2, TAL2, DCLK1, ZNF592, IER3, NEB, HMGN3, CHST3, KLHL30, NES, MYH6, TPP1, SNRPN, EREG, POU2F1, ZYX, EEF1A2, CERS6, PPP1R3C, TMEM185A, TBX1, VGLL4, CTNNA3, KDM1B, PLK1, NOP14, ROS1, TNNT3, COASY, KCNH1, DLGAP5, ACTMAP, TNNI2, ESYT1, TNFAIP6, CEP55, HSPB6, HOOK3, METTL1, FSD2, RAP2A, LIG3, GJD4, VPS37B, MTX3, CACNG6, E2F8, COA4, DNAJC10, YRDC, SLC44A3, YES1, RPS6KB2, ATP8B2, MYH8, CDC42EP1, SCN5A, OSGIN2, RHOB, PCDH7, GGA2, ATP2A2, EHBP1L1, C6orf120, SYPL2, TAB3, DUSP3, SH3PXD2B, IRAK1, CRLF1, CFAP97, WBP1L, TGM2, NAV2, SLC35F5, ARL4D, NUDT17, JPH1, HMBOX1, SNAPC3, NLN, WARS1, RAI1, PAN2, MOSPD1, LGI1, ATP9A, MYOG, PODXL, WSB2, MAMLD1, GRAMD2B, EYA3, HDAC5, PRKAG3, SCAF1, MYOM3, FBN1, ARID5A, ACTA1, LRRN1, PPP1R12B, RB1, C10orf71, C11orf24, BGN, FDPS, XBP1, BCLAF1, PLEKHA2, PGK1, RPS6KA5, FILIP1, ZNF555, USP38, ELN, NUSAP1, LRRN4CL, MEF2C, ENO3, TP53INP1, MPI, TMOD1, CEP20, VSTM4, ASMTL, FNIP2, CYLD, KCNT1, USP2, PALMD, PGP, JUND, BTBD6, SMIM5, SREBF2, HSPB8, EP300, KRTAP5-8, H4C13, CCNJ, AMZ2, ATXN7L3B, POSTN, SMYD1, SESTD1, PLEKHG7, UTP15, ADGRE2, GNA13, PKD2, PPM1K, ADIPOR1, VMA21, TDG, MRC2, HRC, TRDN, FAM20C, ZNF106, SKA3, CDH11, UBE2W, PCNX1, ZNF93, TIMM50, GPR107, CCDC169-SOHLH2, ENOX2, BHLHE40, ITGB8, MOB1B, MIX23, HMBS, GPRC5D, MME, FAP, TAF9B, MLIP, LMOD3, RGS2, RGS13, AKTIP, RASGRF1, MID1IP1, TMPO, TUBA8, TOP2A, PCGF5, COQ10B, TXLNB, CAMK2B, RTN4IP1, SLC6A6, ACTR3, NEIL3, CRLF3, CARNMT1, PURB, PDLIM3, PPM1E, PKHD1, KIF2A, RASGEF1A, IVNS1ABP, ZFAND3, CAPN6, THBS2, FBXL22, MAP3K8, BIN3, SPAG5, CHRNG, ABI3BP, VCAM1, SLC35C1, RNF34, SRL, JUNB, ZNF146, RANBP10, PAICS, PTPRD, KCNQ4, CHD3, CACNB1, PGAM2, MGAT4B, MAP3K20, BTG3, AGK, GPKOW, HEYL, TMEM38A, TPM2, CYP2J2, IQCK, SLC30A9, SCN4A, STIM1, LZTS1, ZBTB10, POMK, TCEAL7, TRIM63, RARB, NTF3, TBL1XR1, DESI2, CTNNAL1, VTA1, PIK3CA, PSMA3, ALDH1L2, PTAR1, BRD10, RFLNB, DNAJC4, ACTN2, RPN2, PI4K2A, CENPV, H2BC14, MEF2A, KDM7A, CKAP2L, CLCN4, HIPK3, GAMT, EIF5A2, USP14, TUSC2, PKNOX2, SERPINE1, CCNK, ARPP21, TGFB3, GSTT2, ZDBF2, COPZ2, PHF2, ACTC1, GOLPH3, OBSL1, NFIX, ASPM, CKAP4, SGCD, TRAF6, TCAP, PLTP, MEF2D, MYBPH, EIF4EBP2, PRR13, DMD, MYH3, LRRC66, KIF20A, TRIM72, EN2, ADPRM, UTP11, NACA, STYX, TUBGCP4, THEMIS2, TMEM69, HJV, NCKAP5L, PPID, PLAU, TFPI2, MSANTD4, OTUD4, EAF2, KLHL31, MYH7B, FCER1G, FEM1A, H6PD, OR4C46, FAM227B, LAMA2, NOAZFP, CDK12, PIAS2, RPL3L, NID1, PCDHB12, INHBA, SLC38A1, GPNMB, MAPRE1, HMGN1, CACNA1S, TNFRSF21, AHR, ANKRD50, ZNF608, ARHGAP31, ZNF507, HS2ST1, LDHA, HTR2B, UCP2, ZNF561, KCNB1, CAPN3, JPH2, ADAMTS5, GPSM2, NUFIP2, ATP11C, SAMTOR, PBDC1, GRK3, SUCO, PYROXD1, TK1, JPT1, ABHD17A, IL21R, B3GALT2, EXOC2, MKI67, H1-0, ATP8A1, CLINT1, CAND2, KIF2C, TTN, BUB1, COLEC12, GUCD1, CHSY1, TSPAN14, RMND5A, MYOZ2, TLE3, CCND2, CCNA2, ANKRD9, MIDN, SLCO3A1, FMNL1, ODC1, CMTM6, ICE2, DMWD, ENOPH1, GPC2, DEPDC1, CADM2, MFAP2, CAVIN4, GRSF1, HK2, BAZ1A, ARHGAP11A, OMA1, PRR16, PRR11, CD46, ITGA11, SULF1, HTRA1, MMP14, SGO1, EDNRA, GYS1, PDIA4, PTP4A3, PHF10, SPOPL, NPTX2, TEX2, TRPV2, SLC2A4, UNC5B, MAL, PKP1, KCTD12, PCK2, TPM3, AKAP6, SPPL2C, ZNF532, ZNF280B, TTLL11, VXN, IGFBP4, METTL23, C2CD3, CKM, FHOD3, RRP1B, CENPP, ACSL4, CNPY1, DUSP7, BORCS5, EGR1, BASP1

Column: 41598_2018_31102_MOESM3_ESM.xlsx-Venn_Diagram_spe_common_genes-siCBP_AND_siP300_common_genes
Caption: Table S2
Genes (21): PRAMEF10, FAABTP, KLHL42, TEAD2, UST, FYCO1, MT1F, MT1X, ZNF615, PIEZO2, ANKRD13A, RNF26, ADAR, BMERB1, RDH10, CBX6, MRPL34, PARP14, ZNF100, PLSCR4, SLC46A3

Column: 41598_2018_31102_MOESM3_ESM.xlsx-Venn_Diagram_spe_common_genes-Unnamed_18
Caption: Table S2
Genes (109): PTEN, UNC119, C9orf72, HACE1, VAMP1, DOCK1, ZNF611, ZFP14, COL14A1, TGFBR1, VHL, NAP1L5, PIGB, PTBP2, GNPDA2, ZNF264, SGSH, SAMD9, ZFP30, FGL2, RRM2B, B3GALT6, NQO1, TRAM1, MBTD1, MAP2K4, TMTC4, VWA8, ABCC5, LACTB, TAP1, DENND6A, IRAK1BP1, BBS7, TRANK1, FUCA2, RASA4B, SCD5, MDM2, PAIP1, PGM2L1, PDK4, ACER2, ADAR, EPHX1, ALDH3A2, SLC49A4, GHR, CNP, RAB8B, TTC39C, ZNF429, AVL9, PDE6D, PPT1, OXCT1, DOK4, TLR3, HSBP1L1, UBA7, MEX3A, DNAJC28, ZNF585B, CRYL1, GABRE, WWC2, CLIP3, IGDCC4, ERAP2, ZNF521, SPATA6, RETSAT, ZC3HAV1, UBE2L6, MTCL3, HSD17B11, MINDY2, ZNF568, MRPS17, ZNF836, CEP126, RBBP9, ZNF267, SLC40A1, ZNF566, ATP23, TMEM87B, ZMAT3, C1RL, KLHL36, C6orf47, CNOT6, ZNF180, SLC25A12, FAM222B, CMTM3, SLC25A27, ZSWIM4, YPEL3, HSDL1, HNMT, DRAM1, RDH10, SERPINB9, MANSC1, SLC7A8, DTX3L, SNX16, CHIC1

Column: 41598_2018_31102_MOESM3_ESM.xlsx-Venn_Diagram_spe_common_genes-Unnamed_19
Caption: Table S2
Genes (84): SENP1, IGF2BP2, PGM2L1, ADAR, UBE2L6, TRAM1, SCPEP1, SPRR2A, MIMS2, ZNF267, TAP1, PARP14, RETSAT, GHR, MBLAC2, TMEM65, EGFR, KIAA1671, FGL2, ZNF141, PRIM1, MEST, KLHL36, SLC46A3, VSIG10, RAB8B, SNN, ARRDC4, PARP9, MOV10, RRM2B, PIGB, PDE6D, SP110, VWA8, IRAK1BP1, GNPDA2, SYT11, TMEM267, SNX16, SKIL, ZDHHC15, ZNF521, SCD5, MRPL34, RBL1, HNRNPA1L2, SHFL, ABCC5, LACTB, DTX3L, ZMAT3, ZNF37A, PTBP2, ALDH3A2, NET1, SLC24A3, NIPSNAP3B, AKR1C2, B3GALT6, AADAT, IL34, KIF16B, EPHX1, SLC25A27, C9orf72, EPHB2, CMTM3, AUH, RNF213, CPEB3, IFI44, SAMHD1, FANCL, TMTC4, RALGAPA2, PTPRU, DOCK1, DENND6A, GSR, RBBP9, ZNF783, GDAP2, ARHGAP28

Column: 41598_2018_31102_MOESM3_ESM.xlsx-Venn_Diagram_spe_common_genes-Unnamed_20
Caption: Table S2
Genes (84): TRIAP1, HNRNPA1L2, SLC46A3, FANCL, DOCK1, SSX2IP, SPATA18, SLC36A4, MRPL36, GNPDA2, NRCAM, GDAP2, MINDY2, FBXO22, NET1, TRIM22, MT1E, SLC12A7, AUH, PTPRU, ZMAT3, USP12, MEST, NBPF1, ARHGAP28, SLC49A4, TMEM25, SLC30A1, UBE2L6, SAMD9, DTX3L, PFN2, TUBE1, PARP14, DMBT1, RFK, ZNF568, IFI44, HPRT1, GSR, KLHL36, ZNF521, DRAM1, SENP1, ZNF100, ZNF283, IGF2BP2, EPHB2, PGM2L1, PRIM1, DENND6A, SERPINB9, STAMBPL1, FGF2, EGFR, MRPL34, ZNF267, ZNF667, SAMD9L, TLR3, APOC1, CMTM3, C6orf47, ACER2, NCOA1, ZNF91, NUDT21, EPHX1, RRM2B, PTBP2, INKA2, CNOT6, TRIM9, C2, PTCHD4, NAAA, ATPAF1, TMEM267, IL34, ZNF714, VHL, ZNF615, ADAR, CXCL12

Column: 41598_2018_31102_MOESM3_ESM.xlsx-Venn_Diagram_spe_common_genes-Unnamed_21
Caption: Table S2
Genes (12): HBEGF, ANKRD52, SERPINB7, XIRP2, SH3GL1, KIF24, FST, RGS16, RPS28, CSRP3, ADGRG1, KCNQ4

Column: 41598_2018_31102_MOESM3_ESM.xlsx-Venn_Diagram_spe_common_genes-Unnamed_22
Caption: Table S2
Genes (98): COL6A3, H2AC21, DTL, MYOT, SHCBP1, MKI67, SLC6A15, ULBP1, IMPG2, TOP2A, BRIP1, DLGAP5, UHRF1, NDP, H2BC14, AURKB, KPRP, FST, DEPDC1, HUNK, NUSAP1, PAQR5, KIF14, YARS1, EEF1A2, SKA1, RAPH1, H1-5, EXO1, EYA3, ESCO2, XIRP1, CDC6, ADGRG1, PRKCA, XBP1, KCNQ4, CCNE2, PCK2, NCAPH, H2AC13, MCM10, HASPIN, PDZRN3, NRAP, ALDH1L2, CKAP2L, TPX2, SLC6A9, CDCA2, PDXP, NMRK2, ITGA4, FAM111B, SLC1A4, IGSF22, MYOM1, BUB1, JPH1, C11orf24, CDCA8, CTSC, INHBA, F2R, SKA3, XIRP2, UNC5B, LRRN4CL, KRT31, NDC80, CCNA2, NCAPG, HDAC9, CYSLTR1, CCNA1, CMKLR1, IGSF8, SBK1, SNX17, HCN2, SCAF1, H4C13, CHAC1, KIF11, TICRR, NEMP1, TNFAIP6, CFAP61, ANKRD52, MEF2A, ITGB1BP2, PBK, MYBPC2, ADAMTS4, MAD2L1, LDLRAD3, ANLN, FEM1A

Column: 41598_2018_31102_MOESM3_ESM.xlsx-Venn_Diagram_spe_common_genes-Unnamed_23
Caption: Table S2
Genes (155): NUSAP1, DLGAP5, ASPM, MYL3, NAV3, RUSC2, NEMP1, RDH5, RCAN2, CRIP1, SGCG, KIF20A, MYOM1, CKMT2, LDB3, SKA1, CCNA2, H2BC14, XIRP1, MCAM, NID2, LPCAT4, TRAF6, IMPG2, TP53INP2, CMYA5, CA3, NT5DC3, DMC1, P2RY2, ITGA7, TFPI2, CDC20, DCK, GRIP2, SH3BGR, PRKAA2, SGTB, HSPB7, KNL1, INO80C, HJURP, TSPY2, TOR4A, ACAN, PRKCQ, ANKRD52, STC1, PTPN13, WIPF3, MYOM2, HACD1, H2AC13, FSTL3, C11orf24, KPRP, MAMDC2, MFSD2A, PRR16, GTSE1, XBP1, DEPDC1, GPX7, FABP3, SREBF1, LTBP1, A1CF, PAQR5, COL6A3, PDXP, CPEB2, KIF14, HCN2, PKDCC, SRPRA, SMOC1, MYOT, MYBPC2, VGLL2, CSRP3, DPYSL5, MYF6, TPX2, TMOD4, PRR11, ACSL4, AKNAD1, MME, ANLN, UAP1L1, ADGRG1, KIF18A, PBK, ITGB8, H4C13, MYBPC1, BUB1, GYS1, MKI67, SNX17, INA, SORBS1, NDC80, NCAPG, HDAC5, SLCO4C1, LRP8, COX6A2, KLF2, PHOSPHO1, KIF23, FOXM1, DNASE1L1, CENPI, AGL, LRRN3, ERBB4, CYSLTR1, LDLRAD3, FAM111B, PPM1E, PLK1, RASGRF1, CCNB2, ZFP36L2, YIPF7, SEMA3A, BEAN1, JPH1, PRKG1, CKAP2L, SLN, CENPF, CEP55, STMN2, IGK, TIAM2, ITGA4, XIRP2, USP43, MINAR1, COLQ, DTL, ITGB1BP2, F2R, OLFML3, CNNM4, NRAP, NUDT11, RRM2, TOP2A, LRRN4CL, ANTXR2, ADAMTS9, CD55

Column: 41598_2018_31102_MOESM3_ESM.xlsx-Venn_Diagram_spe_common_genes-Unnamed_24
Caption: Table S2
Genes (156): SLN, AKNAD1, GRIP2, FIBIN, ZFP36L2, FABP3, SGTB, RAB40B, COLQ, PPP1R3A, FRAS1, SORBS1, TNNC2, HSPB7, PDZRN3, KLHL40, KIF23, ACTA2, MYBPC2, ACSS2, P2RX1, TMOD4, ACAN, ANTXR2, PDE7A, CMYA5, COX6A2, ITGAX, ST6GALNAC2, PTPN13, PRKG1, GBP6, CENPI, PRICKLE2, CACNG1, RGS4, ANLN, EXOG, PAQR5, ERBB4, ST8SIA2, SAP30, AASS, VGLL2, HTR3E, SRF, HACD1, TIPE3, CKMT2, FBXO27, STING1, LRRC1, FRK, SLC25A4, CSRP3, ITGB1BP2, NT5DC3, ITGA7, NAV3, SMOC1, MYH7, RUSC2, ZNF280A, MYL3, ZNF474, TRAF5, INO80C, HECW2, AGBL1, CNDP2, SLC4A3, FHL3, DNASE1L1, MYF6, INPP5F, NAPG, XIRP2, TMC6, PPP1R1A, MYOT, SNX17, OLFML3, FLG, NUDT11, YIPF7, DPYSL5, PDE2A, TECRL, LDLRAD3, PCDH18, PDXP, RGCC, ABCA4, P2RY2, CDK18, CNN2, SRPRA, ATP1B4, SLC25A15, PLCD1, APOL4, MMP15, RAB9B, ADAMTS9, NCAPG, STMN2, NMNAT2, RASL11B, PHOSPHO1, SORBS2, NRAP, CACNA1H, GPRC5B, SETDB2, COL6A3, LDB3, WIPF3, MCAM, KNSTRN, SEMA3C, TRIM38, F2R, MTM1, CCNA1, ITGA4, SLC1A4, MAMDC2, SERPINB12, CTSH, ZC3H12C, BTG2, SGCG, SLC24A2, TOR4A, CHI3L1, DDN, PACSIN3, CCNB2, PRDM8, RRM2, IGSF8, NID2, PRKAA2, FSTL3, MINAR1, DAPK3, PRKCQ, MMP2, MYBPC1, SREBF1, MYOM1, RPRM, IGK, TP53INP2, A2M, CRIP1

Column: 41598_2018_31102_MOESM3_ESM.xlsx-Venn_Diagram_siCBP300_genes-siCBP300_SPECIFIC_GENES
Caption: Table S2
Genes (93): ZNF219, TMEM170B, ZC3HAV1, SLC48A1, ZNF681, TST, SLC25A35, TRIM48, CC2D1A, RNFT2, KBTBD3, PAIP1, MACROH2A2, NUDT21, HCN3, SLC9A6, H4C4, NUP43, RSBN1L, PGBD1, KIF16B, ZC4H2, FAM171B, ACP6, EEIG2, PEX11A, SASS6, SKA1, MT1E, CNEP1R1, ARHGEF25, TMEM62, TMEM87B, MT1G, ZNF17, HACE1, TRIM68, KNL1, MSH2, KLHL15, BBS7, POLR3G, ADGRA2, DNAJC28, ATP23, SAP130, KBTBD8, PDE6D, MX1, ZMYM3, SLC36A4, ZNF620, RFTN2, MAP3K3, PTBP2, AP1S2, SENP7, GNB4, H2BC13, RCAN3, STAMBPL1, RCOR1, DTX3L, RILPL2, EPHB2, B3GALT6, IRAK3, ZNF215, ZNF445, ZNF25, PYCARD, MPV17L, BMAL2, HYKK, ATL1, DHRS11, SAMD9L, TRIM51, FKBP1B, ACER2, RAVER2, NETO2, ASPHD2, OR51A4, HSDL1, ZNF613, EVI5, ABITRAM, MANSC1, OR4F5, OR14J1, ACER3, ZNF714

Column: 41598_2018_31102_MOESM3_ESM.xlsx-Venn_Diagram_siCBP300_genes-Unnamed_2
Caption: Table S2
Genes (305): SLC37A1, ARRDC4, DHX40, ABHD15, C20orf96, TMEM117, LRCH2, NCOA3, ZFP2, ABHD18, ZNF117, ADCY6, SLC35A3, LRRC37B, FBXO6, ZNF525, ZNF792, EHMT2, TBC1D9, H3C10, N4BP2L1, GTF2IRD2, GNG11, TBC1D32, CHMP2B, GPRASP3, ZNF141, ALDH2, ZNF30, ZNF430, COG1, FAM161A, ERCC6, CDADC1, TRIM6-TRIM34, SMPDL3A, C5orf63, SFMBT2, GSTM4, MVB12B, H2BC5, CCDC126, CNTRL, PIGM, MSRA, ST6GALNAC2, PRRT3, CLASP2, MAGEH1, VPS39, TPSAB1, TBC1D5, SESN1, ZNF678, ATP5MG, CDCA7L, POU4F1, HERC5, ZNF420, TRIM2, CNTLN, NAA35, FANCL, SLC18B1, RBM45, CACHD1, TXNRD3, CAPS2, IKZF4, GPD1L, TBC1D14, PLBD1, ZNF613, CEP70, FAM185A, VPS41, PUS10, ZSCAN31, TRIM56, TAS2R30, SLC35D2, DNAJC24, MT1E, PSME1, POMGNT2, CABYR, FBXO3, SEMA4F, SHTN1, SAP130, ZNF616, IKBKE, OCRL, ZNF845, KANSL1, ZNF846, PHF11, SMPD2, COMMD7, IER3IP1, MYLK4, MAP9, H2BC18, CYP27A1, BMAL2, RFK, KIFAP3, TAF8, RAMAC, BHMT2, SVIP, MPV17L, PBX1, MBOAT1, NUDT6, CYP2U1, SMYD3, LANCL1, SPTLC1, ALDH5A1, PNPLA6, FMNL2, INTS6L, PHKA2, ATG10, DHX58, ZYG11B, ATPAF1, CEP15, HMGXB4, ZNF599, IDE, TIA1, FNDC4, SCAMP5, DIRAS3, ZDHHC13, ZNF786, ECHDC2, VANGL2, GABBR1, UVRAG, ZNF266, SLC22A17, MCUB, CLYBL, MICU3, COQ2, HIP1, LRRC37A3, ZNG1A, ACSS3, PYCARD, C5, PATJ, UBXN2A, COG5, SLC25A35, TMEM238, SERPING1, WDR17, ARL6, SLC29A3, PHLPP2, CDK14, AHCYL2, PEX11A, STAP2, TTC21B, PGAM4, ZNF577, KLHL8, NLGN4Y, TESK2, ZNF774, FAXDC2, VPS4A, IDNK, ACOX2, SALL2, SPIN4, ETFRF1, PRR4, NIPAL3, DDHD2, AGBL5, SP140L, MT1A, ROGDI, ZNF91, IKZF2, EEF2K, MFSD6, PCDHB9, CROT, SLC25A30, ZNF714, REEP3, PRKD2, PGAP3, GKAP1, SBF2, TTC14, PACC1, POGLUT2, HOXA5, TRIM25, PHACTR4, ZNF322, ZNF461, BCORL1, CEP120, BTBD2, FAM32A, ZBTB39, SMIM10, TBK1, SLC25A19, ANKRA2, ABCA8, ISOC1, HOXC4, KAT2A, QDPR, CEBPD, TUBG2, VSIG10, ZNF600, SELENOP, HLA-E, FAM135A, IFI35, TTC38, TRIM68, REPS2, DDB2, TMEM140, JMY, NFATC2IP, PRDX2, ALG6, ACVR2B, KYAT3, NPR2, ANO8, FBXW2, HIBCH, DGLUCY, UBXN2B, TAS2R20, AADAT, PRAF2, ZC3H8, TM7SF3, RSRP1, GLMN, FKBP1B, PTGR1, RRAGB, MPHOSPH8, FAM111A, MYH10, DTX3, TMEM242, XPA, GM2A, MPP1, CIMAP3, C2CD5, TAS2R10, GPR155, METTL14, PRPSAP1, SPRED1, CLSTN3, KCNT2, IRAK3, RILPL2, CTC1, ARL13B, MRFAP1L1, MKNK1, FBXL17, HDAC8, LPCAT2, C1GALT1C1, ZBED8, PCBD1, TSPAN12, ZNF559, L3MBTL3, HACD4, OSBPL1A, CC2D2A, STK38L, ANKAR, ZFP37, PARP4, TLCD2, GDAP2, MANEA, IFIT2, PSIP1, GDF11, ZNF287

Column: 41598_2018_31102_MOESM3_ESM.xlsx-Venn_Diagram_siCBP300_genes-Unnamed_3
Caption: Table S2
Genes (469): PPT1, ZSCAN26, SESN1, ZNF502, FRAT1, MANEA, PSME1, NFATC2IP, ZNF43, CACNB3, ERO1B, KBTBD6, ARL13B, CENPQ, EPN2, CCNE2, RIDA, TADA1, RCAN3, FAM221A, SERP2, UBE2E3, TIMELESS, CFAP206, TRIM68, BCAT2, HOXA5, ACER3, SFXN1, PABPC4L, SCML2, CYB5A, CAMK1, MT1M, TAOK3, TMBIM4, ADCK2, REEP2, ZNF253, BCORL1, ABHD10, TIA1, PHKA2, ATPAF1, CBR4, USP30, ZNF836, PHLPP2, SIRT3, GNE, ZNG1E, WDR7, RALGPS1, ZNF436, LRRC37A, MYCBP2, CC2D1A, STX3, DHX40, METTL25, VHL, FAM185A, CABYR, MT1E, SMARCD2, TATDN3, DNAJC27, RPIA, NFS1, REPS2, CEP70, NAP1L5, ZSWIM6, TTPAL, TEC, PGAP3, RAMAC, ZNF287, MAP4K3, RNF130, PYCARD, ZNF677, C5orf63, VPS13A, LYPLA1, LRRC49, CTC1, ZNF620, H2BC11, FAM111A, LIPT2, MED23, CMBL, SLC26A11, NPR2, ODF2L, CAMLG, TRIM22, PHF13, GTF2H2, SPAST, CLGN, CLCC1, TFAM, C1RL, DFFB, MID2, HOXA6, EEF2K, LMBRD1, ZNF101, OXCT1, ANKEF1, CASP6, ISG15, TMCO6, TMEM25, PABPC5, PROS1, GCFC2, C2, ASB13, TAF8, DCLRE1B, C6orf136, ZNF582, CPSF1, HDAC8, PLAAT4, C3, MICU3, SHMT1, ZNF493, CCND3, CCDC28A, PPIP5K2, FHIT, ANKRA2, PUS10, MPV17L, DTNBP1, ZNF419, PAXBP1, OSBPL1A, PAX3, ROGDI, DCPH1, SLC37A1, LANCL1, SMIM11, UMPS, KCTD18, RIC8B, FAM184A, WDR19, WDR17, TMEM35B, SMYD3, PEX11A, ZNF567, ZNF180, PPOX, YY2, BMP8A, PACC1, ZNF235, CPT2, CARHSP1, CNP, PCMTD1, GPR137C, CHRNA5, SPIN1, ZNF569, CGAS, EXD2, H2BC5, TXNRD3, ME2, ZNF721, NEU3, FBXO25, PAQR3, KRAS, APH1B, VPS4A, PHACTR4, PIK3R2, ARHGAP44, PPCS, MIPOL1, GPR108, HUS1, DMXL1, TTC21B, CNTLN, GPD1L, ELMOD3, RNF125, SPIN4, AMDHD1, TTC28, ZC2HC1A, SLC35A1, RTN1, GABRE, LACTB2, RIPK1, TTC14, PDSS2, SGK3, ZNF563, ZNF236, EID2B, DDX60, NAIP, ACOX2, GDF11, PARP15, BBS7, SHTN1, GABBR1, LRBA, ANAPC16, KLF10, USP17L2, ZNF232, MPHOSPH8, DIS3L, SOX8, LPCAT2, UBA7, CYB5D2, SPTLC1, ZNF675, RAB27A, TXLNG, PLBD1, MYO6, PMS2, DLK2, ZFP30, IKZF2, OXER1, ZNF714, WDR11, GNG11, LGALS3BP, TGDS, ZNF514, ZNF264, ZNF528, VPS39, CHEK1, HMGN5, SMPD2, HERC5, OSTM1, MIER3, PXMP4, PTPN18, HDHD2, TMEM140, RRAGB, GTPBP8, TMEM67, MVB12B, ST6GALNAC2, KIR3DL2, CD83, ESYT3, USP37, PRKCD, ARL6, ZNF678, RNF26, PPIL3, CTDSPL2, LRRK2, APOBEC3D, NUP43, ADSS2, MANEAL, TRMT11, CSNK1G3, DNASE2, CTPS2, ZNF415, CDIPT, EHHADH, MAP9, SLC9B2, TCF7L2, RBM43, PIGY, AP1G2, FBXO3, OAS1, CCDC191, USP27X, ZNF154, ZNF354C, KHDC1, ZC3HAV1, AP3B2, JMY, COMMD8, PCBD1, SNX4, STAP2, WWC3, SMPDL3A, DONSON, TLK1, TMCO4, RBCK1, SVBP, SHROOM1, ZSCAN31, RAB3IP, LRCH2, MTFMT, EFCAB7, HOXA4, OCIAD2, ZNF600, TBC1D5, UVRAG, CELA2B, ZNF585B, MANSC1, RAVER2, TMEM68, BBX, HAUS1, TBC1D32, ZDHHC23, APLP1, HDAC1, OCRL, TK2, CYP2U1, SMIM14, CRYL1, PIGM, GLMN, ERN1, MORC4, SCAMP5, SAP130, DNAAF11, CA13, BTBD2, ZNF681, MPO, ACSS3, SAP30L, EBPL, ALDH2, SCN2A, METTL14, SEPSECS, PRAF2, SYPL1, XAF1, DHTKD1, ZNF224, ZNHIT6, TTC8, GLRB, IRF7, ARHGEF11, INPP5D, DHRS3, ISOC1, CCDC126, ATP6V0E2, COQ2, ZNF571, SERPING1, ZFP14, ECHDC2, ZNF223, ZBTB39, YEATS4, HMGXB4, ZSWIM1, MT2A, CHMP2B, MTCL3, PTPN9, FBXO5, RBBP8, CNTRL, CEBPD, ZFP2, CEP290, FAM161A, MRFAP1L1, ZNF215, MDM2, ERCC6, ARRB2, ADAT1, CDIN1, ANKFY1, FKBP1B, HYI, C17orf75, H1-6, NAXE, LHPP, NLGN2, PRKCE, UBXN11, MAPKBP1, MATCAP2, THNSL2, PRPSAP1, PSIP1, SLC35D2, TCTN2, KAT2A, ZNF566, ANAPC4, RPP40, NPL, DORIP1, IFIT5, AGBL5, RAB6B, DENND1B, TRIM14, H2BC18, RPP21, SGSH, CELSR2, HIBCH, PRDX2, NUDT7, ZNF117, GINM1, PDP2, FMNL2, DPH6, SCP2, HSD17B4, PCMTD2, CCDC171, DHRS1, BBS2, LYRM7, DDRGK1, ZYG11B, FMO5, THYN1, KIF3A, MMS22L, NSMCE3, PRKD2, STAMBPL1, ACVR2B, PROCR, ZNF559, SLC25A35, PRR4, FAM32A, CNRIP1, KYAT3

Column: 41598_2018_31102_MOESM3_ESM.xlsx-Venn_Diagram_siCBP300_genes-Unnamed_4
Caption: Table S2
Genes (467): TBC1D32, DNASE1, CA13, RBL1, PDK4, ZBTB11, LGALS3BP, CEP120, FMO5, TLR1, JMY, HYI, UBP1, SOX8, TANK, PSIP1, CLN3, LTB4R, USP49, GDF11, PDSS2, HOXA4, TMBIM4, TAOK3, MYCBP2, HDHD2, SIRT3, FCGR2B, PRPSAP1, HFE, TBC1D3B, FAM53A, GUSB, MT1A, TARBP1, DHRS11, VPS13A, TIMELESS, KIF16B, MBTD1, ZNF577, BAX, OGFR, FAM135A, ZNF549, CHEK1, MIF4GD, MINK1, PRKAR2B, ATOH7, CPT2, SMARCD2, BMP8A, GPRASP3, ZNF528, SLC35F2, LIPT2, ZNF10, CGAS, CC2D1A, ANGEL2, IL17RA, GLIPR1L2, HP1BP3, TAF8, FBXW2, WHRN, ZNF510, PPT1, SCGB2B2, MIMS2, SRSF11, SUZ12, H2BC18, MAP2K6, RBCK1, VMO1, TDRD3, KCNT2, BCAT2, ACTRT3, ISOC1, RAVER2, JHY, GK5, REPS2, PSTPIP2, SLC35A1, BDH2, PHF11, IL20RA, TNFSF12-TNFSF13, PARD6B, TTC21B, ZNF484, ZNF215, RSRP1, TK2, AADAT, MBLAC2, CHD1L, TXNIP, CCDC15, FBXO3, NAA16, ZNF570, ABHD10, PTPN9, CABP5, SCML2, JADE2, ECHDC2, PGAP2, TAP1, MRPS17, ADAT1, RPP21, CYP2U1, INPP5D, TAS2R20, PATJ, SUPT4H1, SPIN1, BBS2, SAXO6, NAXE, DISP1, RNF130, ZNF468, PLEKHH2, MPV17L, PRR14, PSTK, PRAF2, ZDHHC13, CAMLG, ROGDI, HERC5, DENND1B, DCLRE1A, CELSR2, CCDC126, AASDH, SPATA6, TXLNG, TBC1D3H, SYPL1, ZNF180, TRIM14, ME2, RYBP, ZNF84, IFITM3, HINT2, RADX, POLI, MIER3, MXI1, TNS2, DYRK1B, FBXO5, TIA1, STAP2, MED23, CAAP1, USP17L2, TRPC1, TAS2R19, ZBTB39, CASP2, VWA8, PRKD3, PCED1A, ZCCHC2, METTL14, SLC37A1, LYPD6, RPS6KB1, PLPP3, FBXL14, COG6, ATF7IP2, DDX60, HLTF, TMEM238, C1RL, CENATAC, TTC32, RPE, DNAJC28, ATL3, DHTKD1, INVS, ZNF692, TRIM56, INPP5B, PARD6A, TPTE, H3-3B, TBPL1, KRT9, USP17L5, CDADC1, CLCC1, SLC25A19, PPM1D, ING4, ZNF514, CYB561D1, TRIM68, MT1M, TSLIG3C, TTC28, MANSC1, TMEM68, MX2, PHLPP2, ACER3, ADCY6, ZDHHC15, ZNF613, POU4F1, DCLRE1B, RPA3, TCP11L2, FAM184A, C5, SLC29A3, IFI35, SALL2, HELLS, CNTLN, TTC8, EHHADH, H2BC5, DNAJC9, MFSD1, SHFL, PCMTD1, PNISR, ZSCAN23, SYNJ1, RRM1, CDIPT, PLD2, AP1G1, DOK4, CPLANE1, WWC3, ACSS3, GNG11, OR10C1, CEL, ITFG2, ZNF786, NAP1L3, FAAH, PLCXD1, SPICE1, TAF2, ZNF600, ERN1, MYO6, MIPOL1, DNAJC12, ZNF235, ZNF711, ZNF25, GLMN, PRKD2, TTC14, CELA2B, FAN1, CRYL1, RCAN3, TBC1D3, NAP1L5, H2BC21, PRRT3, MPZL1, GPR21, NEO1, CROT, ZNF808, ZDHHC23, CETN3, MICU3, ZC2HC1A, NPR2, SYNRG, AEBP2, C2CD5, ZBTB1, MDM2, B2M, GPD1L, AP2B1, TRAM1L1, C5orf63, DHX58, TBC1D3G, RTTN, CSNK1G3, SLC9B2, ZNF799, FMO4, NPM3, ANO8, CAMTA2, KBTBD3, KIAA1328, CWC22, RYK, CC2D2A, CCDC28A, CYB5D1, ZNF783, SHTN1, TMCO6, KPNA5, ZNF836, BEX4, THNSL2, BTBD8, SPIN4, ZNF345, KYAT3, ALDH16A1, PRKCD, ZKSCAN4, SVIP, NIPSNAP3A, OCRL, ZNF678, SLC12A6, CNRIP1, MCUB, FHIT, CNTRL, ZNF436, RASA2, SESN1, WDR11, ZNF502, TYSND1, TMEM35B, SLC39A3, ZNG1E, IL17RC, MED12, RUMY4, ZNF585B, POT1, GPR137C, RPIA, LRCH2, MANEA, ZNF268, NDC1, TEC, PPP1R3F, NEU3, WDR59, DENND11, ZNF75D, PDE6A, TBC1D3F, ZNF154, ALDH5A1, DENND4A, ABHD14B, STEAP4, ANAPC4, ACCS, PUS10, LMBRD1, ANAPC16, NAA38, CYP2D7, VMAC, IRF7, DONSON, CLYBL, NUDT7, PGAP3, DYM, CENPO, GPR108, IFI6, C2orf68, MAN1C1, TWSG1, MORC4, NFATC2IP, GATAD1, TEX10, FBXO9, SFRP5, CPT1C, NAIP, WDR17, DHX40, IDNK, HACD4, RIPK1, YEATS4, ZNF718, PCGF2, SELENBP1, FBXL17, GOLM2, HSBP1L1, RFXAP, TBC1D5, MTMR11, SEPSECS, GNB5, ARL13B, CEBPD, ZFP2, MAP3K13, SAP130, ZNF311, ZNF236, DYNC2H1, CASP6, KANSL1, KRT6B, GABBR1, PABPC1L, POGLUT2, C1GALT1C1, FMNL2, PGAP1, ZNF518A, TYW3, HDAC1, MTF2, RRAGB, KDM4D, IRF9, ITFG1, IFIT5, ZNF611, NPL, C3, HMGXB4, GTPBP8, SPATA21, CBR4, GAL3ST4, SUPT16H, PHACTR4, PRSS27, DIP2A, LRBA, APH1B, HSD17B4, WDR7, LRRK2, BTD, TAF1B, MAP4K3, KBTBD6, HADHB, MTF1, C6orf136

Column: 41598_2018_31102_MOESM3_ESM.xlsx-Venn_Diagram_siCBP300_genes-Unnamed_5
Caption: Table S2
Genes (57): SMYD1, LBH, GOLGA6L2, LRRC39, KLHL31, AKAP6, KCNN3, ZNF474, ADAMTS14, MOB1B, OR4S1, TAMALIN, NOTCH3, PTGS1, CYP2J2, TGFBRAP1, PPP1R3C, STMN2, HENMT1, TAF1D, CCDC144A, SOX15, CMKLR1, HAS1, FLVCR2, CDK15, PTK6, HDAC9, SLC38A3, ZNF280C, ST8SIA2, NMRK2, SOCS3, JPH1, SMIM5, PRR16, SYT6, RGS4, IL21R, CD46, PKP1, CYRIA, PDZRN3, NOTCH1, KCNJ2, ZFAND3, NT5DC3, SH2B3, KCTD12, EYA3, PSORS1C1, TPM3, DAAM1, CIDEC, PPP1R12B, ALDH1B1, RPL12

Column: 41598_2018_31102_MOESM3_ESM.xlsx-Venn_Diagram_siCBP300_genes-Unnamed_6
Caption: Table S2
Genes (225): HECW2, MYO1D, PLP2, C10orf71, SMAGP, FABP3, SGTB, PLIN3, SIRPA, ST8SIA2, HSP90B1, RUSC2, ATP2A2, CDK15, JAG1, SNX18, ASB9, KANK1, COL4A1, TNFRSF21, ZNF280B, SLC2A5, ADAM19, RPS26, GRIP2, MPP4, AFAP1L1, SRPX2, NKAIN4, KCNN3, LCE3D, CIT, AK4, EHBP1L1, MAMDC2, MELK, PRICKLE1, RFLNB, NEB, CD55, NAA50, PGBD5, MANF, SRPK3, HSPA5, NECTIN3, FAM20C, HK2, SEMA6A, SAMD4A, CKMT2, RGMB, NPTN, EREG, NMNAT2, P2RY2, LMOD3, SACK1D, CSNK1E, SLC16A3, NPNT, TENM2, ABTB2, CYRIA, MRTO4, MTHFD1L, PLAT, CDK6, SLCO4C1, IGSF23, KIF4A, CMKLR2, ENO3, CACNG1, RALA, HMMR, RCAN2, ITGA3, GTPBP4, RGS3, MYH7B, GUCD1, SLC24A2, CLMP, PTPN13, RNF122, ITGA7, KLHL4, TARS1, RDH5, HGS, ADAMTSL1, STC1, SEMA3A, ATXN1, NAV1, TTN, SLC7A1, TLE3, NUDT14, VCAN, EGR1, NEK2, USP2, PAG1, H6PD, NOTCH3, C2CD3, ALYREF, KCNH1, SIK1, AKAP6, PVR, PLEKHG5, CHST7, SIPA1L1, TRIM72, PRKG1, SPRY2, RRAS2, P4HA2, TIAM2, CACNB1, PLCE1, MYC, PPP1R27, AIG1, TSPAN9, SDC2, SEMA6C, DMWD, AK1, MYBPH, OTUD1, MYPN, ARPP21, IL21R, TCAP, SLC16A2, AGBL1, FITM2, SMPX, SULF1, NT5DC3, SOCS3, DLGAP4, ZBTB7C, KIF15, JAG2, LFNG, PRR16, BRF1, APOBEC2, PDE2A, VSTM2L, MEF2C, CBS, RSPRY1, MAK16, TUBA1A, SFXN3, FBXL22, GPSM2, CENPP, DYNLT3, TNIP1, TM4SF1, VSTM4, ARL4A, TK1, POLR3H, TPSB2, KIRREL1, ADORA2B, ITGA11, SCG2, SH3PXD2B, CHIT1, OTUD4, MYH6, WDR5, CRMP1, SLC6A6, CPZ, DMC1, UBE2D4, LRRC39, PDLIM4, NTF3, SPOCD1, XPOT, KPNA4, SGIP1, CKM, MYCL, HRC, UBASH3B, SMOC1, POSTN, GIPC2, THBD, LRP8, SHISA2, KCNC4, CNN2, SHISA4, UBE2C, TPM3, BMP2, NACA, GDF15, SGCD, LRRC17, RASD2, CRLF1, LRRFIP1, CAVIN4, CYB5R1, RAD51, SLC1A5, TRIB3, BTG2, ADAM12, MOSPD1, HACD1

Column: 41598_2018_31102_MOESM3_ESM.xlsx-Venn_Diagram_siCBP300_genes-Unnamed_7
Caption: Table S2
Genes (342): KCTD15, TMOD1, TUBA1B, AMMECR1, LRRC66, OSBP2, ICOSLG, PGBD5, SEMA6A, RPS12, CDC42EP1, EXTL1, CHIT1, CSNK1E, PTP4A2, ANGPTL2, SLC1A5, LRRN1, ADAMTS6, FHOD3, FADS1, NUPR1, GALNT13, SMPX, MPC1, ENC1, STAM2, GRAMD2B, BTG2, SCX, JPH2, CDK18, SLC6A9, TMEM38B, MSRB1, ALPK3, TLE3, PLXDC1, TPM1, KRTAP5-9, USP13, TMC6, CPEB4, DMPK, ERBB3, FGD4, MVP, BIRC5, FLRT2, RCC2, TULP4, RPL37, EOLA1, RNF122, ALCAM, ROS1, CTSH, PALM2AKAP2, TSPAN9, MTHFD2, VNN1, ITGB3, CYP2J2, SLIT2, TM4SF1, BCAT1, MAP4, TNFAIP3, PADI2, PGM5, PCDH18, DTNA, CDH11, TAF1D, INPP4B, HECW2, PRDM8, MYL4, TRIM54, BMP2, TNNI2, AK5, DIPK1A, BGN, MYO18A, CAND2, SNX6, CALU, ARHGAP10, TNS1, CD44, CDK6, SLC7A1, KPNA6, THBD, RASD2, DNAJA4, CABLES1, RPL3L, MYPN, DLGAP4, ELAVL2, ST6GALNAC4, SHB, MYO10, GREM1, ACSL1, NTN4, MEDAG, BIN3, SHISA4, ADAMTS1, FITM2, WIPI1, KCNN3, LMCD1, TRIB3, MGAT4A, SNX18, S100A16, ATP8A1, RALA, NCAM1, TNNC1, SLC4A4, COL11A1, SSR3, MAL, MFAP2, ELK3, OARD1, TNIK, AFF2, EPHB3, MYL12A, LRRFIP1, NOTCH3, CMKLR1, RRAD, LIMCH1, MYL6B, NES, LAMB3, JAG2, PODXL, MET, NRG1, ACHE, SLC44A2, TRIM63, OSGIN2, BCL2L11, SFXN3, FGF7, MYBPH, KLHL40, FAP, DNAJB5, COL4A1, PLEKHO1, ADAM12, KLHL30, MLIP, TNIP1, ADAMTS12, ECHS1, SLC1A4, CMKLR2, PROB1, SLC26A7, PANX1, ZNF622, PVR, DACT1, TUBB6, FUOM, PCDH7, RPL12, ITGAX, DES, ADCY2, CYRIA, CCDC39, EIF5A, CAMK2A, AK1, IL32, ASAH2B, S100A4, PPP1R3C, ZBTB7C, MROH8, ARL4A, MPP4, RSPO3, TENM2, KPNA4, TUBA3E, CYB5R1, NAV1, BNC1, P4HA3, BHLHE40, MYH3, ASTN2, CCDC141, DAPK3, VARS1, ARPP21, ITGA11, IL21R, NPNT, TGFB2, TIPE3, SBK1, MYL11, NTF3, AIG1, AXL, RAPH1, DOK3, CAVIN4, ITGA3, COL8A1, RPL10, KLHL4, KANK1, SHISA2, HMMR, LIMS1, FBXO30, GJA1, PDLIM4, MSI2, LTBP2, SAMD4A, CLCN6, ITGB6, DYSF, ATXN1, WDR1, PRRX1, UNC45B, SYNPO2L, MAP1LC3C, RAMP1, KCNA10, PACSIN3, IQGAP3, DKK1, FERMT3, RANBP3L, MYCL, C3orf52, TAS1R1, SCGB1D2, SIK1, FBLIM1, SYNPO2, CACNG6, LRRC14B, P4HA2, SPTB, DYNLT3, DYRK2, LUM, PLCE1, ARHGAP24, MYF5, VSTM4, PIPOX, UBQLNL, TACC1, SPEG, GSN, ACAT2, ACSL3, HMGCR, AMIGO2, NHS, HSP90B1, GRIK2, CHST7, CBS, SMIM5, LIMS3, PRICKLE1, SCG2, PPP1R27, NAV2, MYO1D, ICMT, PPDPF, COL10A1, SYTL2, RBM24, WDR5, GLS, SLC16A3, TNFRSF21, MTCL1, CD24, RECK, NGFR, TTN, PIK3C2B, TBL1XR1, C1orf87, MGLL, SGCD, HTRA3, ENO3, LAPTM5, CASQ2, TMTC1, UCP3, TOMM40, EPB41L3, PCDH9, ZYX, NAA50, DUSP10, TNNT3, ZC3H12C, MACF1, GIPC2, SMTN, PALLD, PLEKHG5, NR4A3, NEXN, TMEM233, SERPINB12, AFAP1L2, SRPK3, MTPAP, PIGP, FST, USP2, PLEKHG7, COL27A1, SLITRK4
